Paper: PMC3570536
Source: Rummagene, which extracts columns of genes from supplementary tables. Genes are given as human symbols even where the study used another organism, and not in the table's order.

Column: pone.0055469.s006.doc-0-CBD103
Caption: Summary of the differences in sequences, and haplotype distributions, for CBD103 in the 98 Kunming dog individuals. (DOC)  Click here for additional data file
Genes (5): C2, C3, C4A, C5, C6
